Gene lists read by software from the paper's tables and supplementary files (Rummagene). Names were converted to human gene symbols, whatever the organism studied; row order is not kept.

Genes (19): ACAN, ADAMTS5, BAX, BCL2, CASP3, CAV1, CCND1, COL1A1, COL2A1, GAPDH, HPRT1, ID1, MMP13, RPS19, SDHA, SERPINE1, SOX9, TGFBR1, TIMP1
Column: 13075_2016_960_MOESM2_ESM.docx-0-Genes

Paper: PMC4778307
